Paper: PMC9575947
Gene lists read by software from the paper's tables and supplementary files (Rummagene). Names were converted to human gene symbols, whatever the organism studied; row order is not kept.

Column: Table_1.docx-0-Marker
Caption: . The data on the antibodies of the IHC makers are summarized in the **Supplementary Table**  Click here for additional data file
Genes (8): CD34, ERBB2, GATA3, PIP, TG, TP53, TPO, TTF1
